Gene lists read by software from the paper's tables and supplementary files (Rummagene). Names were converted to human gene symbols, whatever the organism studied; row order is not kept.

Genes (9): USP18, MX1, ISG15, GAPDH, ISG20, SOCS1, SMOC1, IFNAR1, SOCS3
Column: 12985_2022_1753_MOESM1_ESM.docx-0-Gene
Caption: Total RNA was prepared by the TRIzol extraction method (Invitrogen, USA). Then, RNA (~ **1**)  Additional file 1: Table S1. Primers sequences used in the quantitative real-time PCR analysis

Genes (25): EXO1, DKK1, MCM10, CDC25A, PUS7, DNA2, H2AC4, CLSPN, MT2A, MCM4, BLM, H1-5, NRK, LGR5, AGMAT, CDC45, NTS, ASPM, CDC6, RABL2B, NCAPG, RABL2A, SLC6A14, H2BC14, NME1
Column: 12985_2022_1753_MOESM2_ESM.docx-0-Top_50_up-regulated_genes
Caption: analysis strongly suggested that IL-17A negatively regulated the IFN-α pathway (Additional file 4: Fig. S**2**)  Additional file 2: Table S2. Representative top IL-17A-regulated genes in Huh7.5 cells from GSE89610 dataset

Genes (23): CENPF, GINS4, HSPH1, RRM2, MT1X, TYMS, ORM2, BUB1B, RRS1, DDIAS, GEN1, MRTO4, DTL, XRCC2, FABP5, UTP20, ANXA1, GINS2, ESCO2, HELLS, GINS1, ENC1, FAM111B
Column: 12985_2022_1753_MOESM2_ESM.docx-0-Top_50_up-regulated_genes_3

Genes (24): FOSB, DEPP1, SLC6A4, EGR1, SULT1C2, ACSM3, KLHL24, C8B, PPARGC1A, GADD45B, CPEB4, LBP, PLA1A, FGL1, TXNIP, SLC25A27, HSD17B14, FOS, CYP4F3, CYP1A1, ACSS2, TCP11L2, PIK3IP1, DIO1
Column: 12985_2022_1753_MOESM2_ESM.docx-1-Top_50_down-regulated_genes

Genes (24): IFITM10, AKR1C2, TNFSF10, JUN, HMGCS2, CDH1, CREBRF, GSDMB, PDE1A, FAXDC2, SERPINC1, GPR37, SLC15A1, ACSM2B, ADHFE1, TMEM150B, PCSK9, DUSP1, PCK1, DDIT3, BTG2, SAT2, ERP27, FOXO4
Column: 12985_2022_1753_MOESM2_ESM.docx-1-Top_50_down-regulated_genes_3

Paper: PMC8830041
